Paper: PMC12228167
Source: Rummagene, which extracts columns of genes from supplementary tables. Genes are given as human symbols even where the study used another organism, and not in the table's order.

Column: 12936_2025_5462_MOESM1_ESM.xlsx-DE_CON_vs_INF8-Unnamed_1
Genes (245): ACE, ACKR3, ACKR4, ACLY, ADGRE5, AHR, AIF1, AKT3, ALOX15, ALOX5, ALOX5AP, ALPL, ANPEP, APBB1IP, APOL6, ARG1, ARG2, ARRB2, ASS1, BATF, BCL2L1, BLK, BST2, C2, C3AR1, C5AR1, CASP1, CASP4, CCL17, CCL2, CCL22, CCL3, CCL4, CCL5, CCL7, CCL8, CCR1, CCR2, CCR5, CCR6, CD163, CD19, CD2, CD22, CD247, CD27, CD274, CD28, CD36, CD3D, CD3E, CD3G, CD4, CD6, CD68, CD69, CD79A, CD80, CD81, CD8A, CD8B, CD96, CFD, CPA3, CTSS, CTSW, CX3CL1, CXCL10, CXCL14, CXCL9, CXCR2, CXCR3, CXCR5, CXCR6, DDAH2, DHX58, EOMES, EPHX2, F5, FASLG, FASN, FCGR1A, FCGR2B, FGR, FPR2, GBP2, GBP3, GBP5, GPT, GPT2, GPX7, GUCY1A1, GUCY1B1, GZMA, GZMB, GZMK, GZMM, HAVCR2, HCST, HIF1A, HK3, HLX, HMOX1, HPGD, ICOS, ICOSLG, IDO1, IFI44, IFIT1, IFIT2, IFIT3, IFITM3, IFNG, IGFBP7, IKBKE, IL10RA, IL12RB2, IL17RA, IL17RC, IL17RD, IL18BP, IL18RAP, IL1R1, IL1R2, IL2RA, IL2RB, IL33, IL6ST, IL7, IRF1, IRF7, ISG15, ITGAE, ITGAL, ITGAM, ITGB2, ITGB7, ITK, JAML, KLRC1, KLRD1, KLRK1, LAG3, LAMP3, LANCL1, LAT, LAT2, LAX1, LCK, LCN2, LCP2, LDHB, LRRK2, MAFB, MAP1LC3A, MAP3K5, MARCKS, MAVS, MEFV, MLKL, MLXIPL, MME, MMP9, MS4A1, MS4A4A, MS4A7, MX1, MYC, NAMPT, NCF4, NEO1, NFAT5, NFATC4, NKG7, NLRC5, OAS2, OASL, OGDH, OSM, OXCT1, P2RX7, PARP9, PDCD1, PFKM, PHGDH, PIK3CB, PIK3CG, PIK3R3, PIK3R5, PLAT, PLAUR, PLCG1, PLEK, PLEKHA1, PLSCR2, PPARA, PRF1, PRKCQ, PSAT1, PSMB8, PSTPIP1, PTPN4, PTPN6, PTPRC, PYCARD, RAC2, RGMA, RIPK3, RSAD2, SAMHD1, SCD, SELL, SH2D1A, SLC11A1, SLC2A3, SOCS3, SORT1, SPI1, SPIB, STAT1, STAT4, TAP1, TBX21, TCN1, TCN2, TGFB3, TIGIT, TLR6, TLR7, TMPRSS2, TNF, TNFRSF18, TNFRSF25, TNFRSF9, TNFSF10, TNFSF13B, TXK, ULK2, VEGFA, VWF, WAS, XAF1, XCL1, ZAP70, ZBP1

Column: 12936_2025_5462_MOESM1_ESM.xlsx-DE_CON_vs_INF12-Unnamed_1
Genes (109): ACKR3, ALOX12, ALOX15, ASPG, ASS1, CCL17, CCL2, CCL22, CCL3, CCL4, CCL5, CCL7, CCL8, CCR2, CCR5, CD163, CD247, CD27, CD28, CD3D, CD3E, CD3G, CD6, CD79A, CD8A, CD8B, CD96, CFD, CGAS, CTSW, CX3CL1, CX3CR1, CXCL10, CXCL13, CXCL14, CXCL17, CXCL9, CXCR2, CXCR3, CXCR6, CYP2E1, EOMES, EPHX2, FASLG, FASN, FCGR1A, GBP3, GZMA, GZMB, GZMK, GZMM, HAMP, HCST, HK2, HMGCS2, ICOS, IFIT1, IFNG, IFNLR1, IL18RAP, IL1R2, IL22RA2, IL2RB, IRF7, ISG15, ITGAL, ITGAM, ITGB7, ITK, KLRC1, KLRD1, KLRK1, LAT, LCK, LCP2, LDHB, MLXIPL, MS4A4A, MS4A7, MX1, NKG7, NOD2, OAS2, PDCD1, PIK3R5, PLEK, PLIN4, PPARA, PRCP, PRF1, PRKCQ, PSMB8, PTGS2, RAC2, RIPK3, RSAD2, SCD, SH2D1A, SLC27A1, SLC2A3, SPIB, STAT4, TAP1, TBX21, TIGIT, TNFRSF10B, UBE2L6, ZAP70, ZBP1

Column: 12936_2025_5462_MOESM1_ESM.xlsx-DE_INF8_vs_INF12-Unnamed_1
Genes (149): ACE, ACKR4, ADGRE5, AHR, AIF1, ALOX12, ALPL, APOL6, ARG1, ARG2, BATF, BCL2L1, BDKRB1, BST2, C2, C5AR1, CASP4, CCL19, CCL2, CCL22, CCL3, CCL4, CCL7, CCR1, CCR5, CCR6, CD14, CD163, CD19, CD274, CD28, CD36, CD6, CD69, CD80, CPA3, CX3CR1, CXCL10, CXCL13, CXCL17, CXCL9, CYP2E1, DDAH2, DHX58, E2F1, EPHX2, F5, FCGR1A, FCGR2B, FPR2, GBP2, GBP3, GBP5, GPX7, GUCY1A1, GUCY1B1, GZMA, GZMB, HAMP, HAVCR2, HK2, HLX, HMGCS2, HMOX1, HPGD, HSPB1, ICOS, IDO1, IFI44, IFIT1, IFIT2, IFIT3, IFITM3, IFNG, IKBKE, IL12RB2, IL15RA, IL17RC, IL17RD, IL18BP, IL1R2, IL22RA2, IL2RA, IL2RB, IL33, IL7, IRF7, ISG15, ITGAM, LAG3, LCN2, LCP2, LGALS3, LIF, LILRA5, LRRK2, MAFB, MAPK13, MLKL, MME, MS4A1, MS4A4A, MX1, MYC, NAMPT, NCR1, NFATC4, NFKBIA, NOS2, OASL, OXCT1, P2RX7, PDCD1, PFKM, PIK3R3, PLAT, PLAU, PLAUR, PLCG1, PLEKHA1, PLIN4, PRCP, PRF1, PYCARD, RIPK3, SAMHD1, SIGIRR, SLC11A1, SOCS3, SORT1, SPI1, TAP1, TCN1, TCN2, THBS1, TIGIT, TLR3, TLR6, TNF, TNFRSF18, TNFRSF25, TNFRSF9, TNFSF10, ULK2, VEGFA, VWF, XAF1, XCL1, ZBP1
